Paper: PMC8245823
Source: Rummagene, which extracts columns of genes from supplementary tables. Genes are given as human symbols even where the study used another organism, and not in the table's order.

Column: main.nxml--Gene_name
Caption: and glutamate cysteine ligase catalytic subunit (GCLC) were detected in LD and BF tissues (**Table 4**)  Antioxidant-related genes expression in skeletal muscle of Xiangcun black finishing pigs fed the diets with various levels of mulberry powder0Longissimus dorsi muscleSOD1GPX1NFE2L2GCLCBiceps femoris muscle
Genes (9): UCP3 SLC27A1 NFE2L2 GCLC UCP2 LPL SOD1 GPX1 LIPE
